Source: Rummagene, which extracts columns of genes from supplementary tables. Genes are given as human symbols even where the study used another organism, and not in the table's order.

Genes (615): ABCA12 ABCA8 ABCB1 ABI3BP ACADL ACKR1 ADAM12 ADAMDEC1 ADAMTS1 ADAMTS16 ADAMTS8 ADAMTSL3 ADARB1 ADCYAP1 ADGRB3 ADGRD1 ADGRF4 ADGRG7 ADGRL3 ADH1B ADRB1 AFF3 AGER AGTR1 AGTR2 AHNAK2 AIM2 AKR1B10 ALDH3B2 ALKAL2 ALPK2 ANGPT1 ANGPTL1 ANKRD1 ANKRD29 ANKRD40CL ANLN ANXA10 ANXA13 AOC1 AOC3 APCDD1L APELA APOBEC1 APOH APOLD1 AQP4 ARC ARHGAP6 ARHGEF26 ARL14 ART4 ASPA ASPM ATOH8 ATP10B ATP1A2 B3GALT2 B3GALT5 B3GNT3 B3GNT6 BBOX1 BCHE BCL2L15 BEX1 BIRC5 BMAL2 BMPER BPIFA1 BTNL9 BUB1B C11orf86 C11orf97 C1QTNF3 C1QTNF6 C1QTNF7 C2CD4A C5orf46 C7 CA3 CA4 CA9 CACNA2D2 CASQ2 CAV3 CAVIN2 CCBE1 CCDC160 CCDC178 CCDC85A CCL20 CCN4 CCNB1 CCNB2 CCNE1 CD300LG CD36 CDA CDC20 CDC25C CDC45 CDC6 CDCA2 CDCA3 CDCA7 CDCA8 CDH19 CDH3 CDH5 CDK1 CDKN3 CDO1 CDT1 CEACAM7 CEACAM8 CENPE CENPF CENPM CENPU CEP55 CFAP210 CFB CFD CFP CHIA CHRDL1 CHRNA5 CHRNA9 CILP CKAP2L CKM CLDN10 CLDN5 CLEC14A CLEC4M CLIC5 CNTN6 COL11A1 COL12A1 COL17A1 COL4A3 COL5A1 COL5A2 COL6A6 COXFA4L3 CPXM1 CRABP2 CSF3 CSRNP1 CST1 CST4 CT83 CTHRC1 CTSG CTSV CXCL1 CXCL5 CXCL6 CXCL8 CYP24A1 CYP26A1 CYP2B6 CYP4B1 DACH1 DAPK2 DDIT4L DEFB1 DENND2A DEPDC1 DEPDC1B DERL3 DIO2 DKK1 DLC1 DLGAP5 DNASE1L3 DOK6 DPP6 DSP DUOX1 DUSP4 E2F7 E2F8 ECRG4 ECSCR ECT2 EDNRB EFCC1 EFNA2 EGLN3 ELOVL6 EMCN ENDOU ENPP1 ENTREP1 EPYC ERCC6L ERG ERVFRD-1 ESYT3 EXO1 FABP4 FABP7 FAM107A FAM111B FAM13C FAM162B FANCI FAP FAT3 FBLN5 FBN2 FBXO32 FCN3 FCRL5 FGB FGF14 FGFBP2 FGFR4 FGL1 FHL1 FHL2 FHL5 FIGLA FMO2 FNDC1 FNDC4 FOSB FOXA3 FOXF1 FOXM1 FRAS1 FREM1 FREM3 FUT9 FXYD1 GAD1 GALNT14 GALNT6 GC GCNT3 GDF10 GFRA1 GHR GINS1 GJB2 GJB3 GJB5 GJB6 GLYATL2 GPC3 GPC6 GPIHBP1 GPM6A GPM6B GPR146 GPR84 GPR87 GPX3 GREM1 GRIA1 GSTM5 GUCY1A2 HAPLN1 HBB HES6 HHIPL2 HIGD1B HJURP HMGA2 HMGCLL1 HMMR HOXA1 HOXA10 HPDL HSD17B6 HSPB3 HTR3A IBSP IGF2BP3 IGFL2 IGSF10 IGSF9 IL20RB IL4I1 IL6 INMT IQGAP3 ITGA11 ITGA8 ITGB4 ITGB8 ITIH5 ITPKA JAM2 JPH3 KANK3 KCND2 KCNK12 KCNK3 KCNN4 KCNT2 KCTD16 KIAA0408 KIF11 KIF14 KIF18B KIF20A KIF23 KIF26B KIF2C KIF4A KIFC1 KIR3DS1 KISS1R KL KLB KLK6 KNL1 KRT14 KRT16 KRT4 KRT6A KRT6B KRT75 KRT81 KYNU LAMB3 LAMC2 LCN2 LDB2 LDB3 LGI2 LGI3 LOXL2 LRRC15 LRRC36 LRRK2 LRRN3 LRRTM4 LTF LY6D LY6K LYPD1 LYPD3 LYPD6B LYVE1 MAD2L1 MAMDC2 MAOB MAP1LC3C MAST1 MB MCM10 MEGF10 MELK MELTF MFAP4 MFAP5 MKI67 MMP1 MMP10 MMP11 MMP12 MMP13 MMP3 MMP9 MMRN1 MND1 MS4A15 MS4A8 MT1M MUC13 MUC16 MUC4 MUC5AC MUC5B MXRA5 MYBL2 MYBPH MYCT1 MYEOV MYOCD MYRIP MZB1 NCAPG NCKAP5 NDC80 NEIL3 NEK2 NELL1 NETO1 NFASC NKAIN3 NKX3-2 NOSTRIN NPB NPNT NPR1 NPY1R NR4A1 NR4A3 NTNG1 NUF2 NUSAP1 OIP5 OR51E1 ORC1 ORC6 P2RY6 P3H4 PBK PCDH9 PCLAF PCP4 PCSK1 PDK4 PDZK1IP1 PEBP4 PGM5 PI3 PITX1 PKIB PKNOX2 PKP1 PKP2 PLAC9 PLAU PLEK2 PLEKHH2 PLOD2 PLPP4 PMAIP1 POLQ POU6F2 PPP1R14A PPP1R14D PPP1R1B PRB3 PRC1 PREX2 PRG4 PRR15 PRRX2 PRSS2 PRSS3 PTHLH PTPN5 PTPRB PTPRH PTTG1 RAD51AP1 RAD54L RAMP3 RASIP1 RERGL RGCC RHOV RHPN2 RNF182 RNF183 ROBO2 ROBO4 RRM2 RSPO1 RSPO2 RTKN2 RXFP1 S100A2 S100A9 S100P S1PR1 SACK1A SACK1B SAXO2 SCARA5 SCGB1A1 SCGB2A1 SCN3B SCN4B SCN7A SEMA3A SEMA3G SEMA4B SEMA6A SERPINA4 SERPINA5 SERPINB4 SERPINB5 SERPINB7 SERTM1 SFRP2 SFTPC SGCA SGCG SH3GL2 SHANK3 SLC12A8 SLC14A1 SLC17A8 SLC1A7 SLC24A2 SLC26A9 SLC2A1 SLC4A11 SLC5A9 SLC6A4 SLC6A8 SLC7A11 SLCO1B3 SLCO4C1 SLIT2 SLIT3 SMCO3 SMIM24 SMIM31 SMTNL2 SOST SOSTDC1 SOX11 SOX7 SPAG4 SPAG5 SPC25 SPINK1 SPINK4 SPOCK1 SPP1 SPRR1A SPRR1B SPRR3 SRPX2 ST8SIA2 STEAP1 STEAP1B STRIP2 STXBP6 SUGCT SULF1 SUSD2 SVEP1 SYDE2 SYNDIG1 SYNDIG1L TAL1 TBX4 TCF21 TCN1 TDO2 TEK TFAP2A TFF1 TFF2 TGFA TGFBR3 THBD THBS2 TINAG TK1 TM4SF5 TMEM100 TMEM132C TMEM158 TMEM213 TMEM88 TMPRSS11E TMPRSS4 TNFAIP6 TNFSF11 TNFSF4 TNNC1 TNNT1 TNR TOP2A TPPP TPPP3 TPX2 TRHDE TRIM29 TRIM31 TRIM59 TRIM63 TRIP13 TRPM8 TSPAN7 TTK TTLL7 TUBB2B TWIST1 UBE2C UBE2S UBE2T UGT8 UHRF1 UMODL1 UNC5CL USHBP1 VCAN VIL1 VIPR1 VNN1 VSIG1 VTCN1 VWF WFDC3 WIF1 WNT11 WWC2 ZBTB16 ZDHHC11 ZG16B ZIC2 ZNF385B ZPLD1 ZWINT
Column: DataSheet_1.xlsx-GSE31210_diff-gene
Caption: . The results of DEGs from the TCGA and GEO databases are summarized in **Supplementary Table 1**  Click here for additional data file

Genes (555): A2ML1 ABCC8 ACP7 ACTN2 ADAM12 ADAMTS12 ADAMTS8 ADCYAP1 ADGRB1 ADGRB3 ADGRD1 ADGRF4 ADGRV1 ADH1B ADRB1 AFF3 AGER AGT AGTR2 AGXT2 AKR1C1 AMBP ANO1 ANXA10 ANXA8 ANXA8L1 AP3B2 APCDD1L APOA1 APOA5 APOF AQP2 ARL14 ART5 ASCL1 ASPG ASPN ATP4A ATP4B B3GALT2 B3GALT5 BAALC BARX2 BEND6 BEX1 BHMT BMAL2 BMP6 BNC1 BPIFB2 BRDT BSND BTNL9 C10orf71 C11orf86 C14orf180 C16orf89 C16orf96 C18orf63 C1QL2 C6orf15 C8orf74 CA4 CA5A CA6 CACNA2D2 CACNG1 CACNG5 CACNG8 CALB2 CALCA CALCB CALHM3 CARMIL3 CAV3 CBR1 CCDC154 CCL1 CCL11 CD109 CD177 CD300LG CDA CDH16 CDH3 CDHR2 CDHR3 CEACAM8 CEL CELF3 CHAT CHIA CHRDL2 CHRM1 CHRM2 CHRNA2 CHRNA3 CHRNB2 CHST4 CIDEC CILP CIROP CIROZ CIT CLCA2 CLCA4 CLCN1 CLCNKA CLDN14 CLMB CLMP CLRN3 CLU CMKLR2 CNTFR COL10A1 COL11A1 COL12A1 COL17A1 COL1A1 COL1A2 COL25A1 COL3A1 COL5A1 COL5A2 COL7A1 COL9A1 COLEC11 COXFA4L3 CPA4 CPB2 CPNE6 CREG2 CRHR2 CRIPTO CRTAC1 CRYBG2 CTHRC1 CTNND2 CXCL5 CXCL6 CXXC4 CYP17A1 CYP26A1 CYP2A6 CYP2A7 CYP4A11 CYP4A22 CYP4B1 CYP4Z1 DACH2 DDC DEFB1 DEFB4A DIO2 DIPK1C DLEC1 DNAAF1 DNAJC5G DNER DSC3 DSG3 DUOX1 ELAPOR1 ELAVL3 ENAM ENO3 ENTHD1 EPHX1 EPYC EREG ERO1B ETNPPL F11 F7 FAM240C FAP FETUB FGF16 FGF23 FGFBP1 FGFBP2 FGL1 FLNC FMO1 FNDC1 FOLR1 FOSL1 FOXB1 FOXE1 FOXL2 FOXL2NB FRMD6 FRMPD2 GABRG3 GABRP GALNTL6 GALR3 GBP6 GBX2 GDA GDF10 GDPD2 GFI1B GFRA3 GJA3 GJB2 GJB3 GJB4 GJB5 GJB6 GKN2 GLP1R GNMT GNRH2 GPM6A GPR142 GPR78 GPR87 GREB1 GREM1 GRIA1 GRK1 GSTA3 H4C15 HEPACAM2 HES2 HJV HLA-G HMGA2 HOXA11 HPR HPSE2 HSD17B13 HTR1D HTR3B IBSP IGFL1 IGFL2 IGFL3 IL11 IL19 IL1A IL1R2 IL20RB IL36B INHBA INSM1 IRX1 IRX4 ITGA11 ITIH2 ITLN2 IVL IZUMO2 KCNA7 KCNC1 KCNG1 KCNH2 KCNH6 KCNJ11 KCNJ3 KCNK16 KCNT1 KCP KIAA1549L KIT KL KLB KLF15 KLK12 KLK6 KRT14 KRT16 KRT17 KRT5 KRT6A KRT6B KRT6C KRT75 KRT81 KRTAP2-3 KYNU LAMA3 LAMC2 LCN10 LCN15 LGI3 LHFPL3 LIPK LPL LRFN2 LRP2 LRRC14B LRRC15 LRRC36 LRRC38 LRRC3B LRRC66 LY6D LYPD3 MACROD2 MAP3K15 MAS1L MELTF MFAP5 MLC1 MMP10 MMP11 MMP13 MMP20 MMP3 MPP4 MROH5 MS4A15 MTMR7 MXRA5 MYEOV MYH13 MYH8 MYL2 MYOM3 MYPN MYT1 NCAM1 NDP NETO1 NEURL1 NKAIN3 NKD1 NKX3-2 NNAT NOL4 NOTO NOVA1 NPAS3 NPBWR1 NPPA NPSR1 NRXN1 NTMT2 NTSR1 OCA2 ODAPH ODC1 OIT3 OMD ONECUT3 OPRD1 OR10H1 OR2I1 OR4C6 ORM1 ORM2 OTC OTULINL PABPN1L PADI1 PAK3 PAK5 PAPPA2 PAX7 PCDH15 PCDH7 PCSK2 PDPN PEBP4 PENK PERCC1 PEX5L PGC PI3 PITX1 PKIB PLA2G10 PLA2G12B PLA2G1B PLA2G4F PLAU PLPP4 PNMA3 PNPLA7 POSTN POU2AF3 PPBP PPM1E PRMT8 PROC PROZ PRRT1B PRRX2 PRSS1 PRSS2 PRSS3 PSCA PTCHD1 RAET1L RARRES1 RASD1 RASGEF1C RERGL RET RFLNA RFX4 RFX8 RGS20 RGS7 RHCG RHOV RIC3 RIMBP2 RIMS4 RNASE7 RS1 S100A12 S100A2 S100A7 S100A8 S100A9 SACK1A SACK1B SALL3 SBSN SBSPON SCGB2A1 SCGB3A1 SCGB3A2 SCGN SCN2A SDCBP2 SEC14L3 SEMA3C SEMA7A SERPINA10 SERPINA11 SERPINA4 SERPINA5 SERPINB2 SERPINB4 SERPINB5 SERPINB7 SERPINC1 SEZ6 SFRP2 SFTPB SFTPC SH2D5 SH2D6 SH3TC2 SHANK1 SLAMF9 SLC12A3 SLC13A5 SLC14A2 SLC15A5 SLC16A11 SLC16A12 SLC17A1 SLC1A6 SLC22A10 SLC24A2 SLC26A9 SLC2A1 SLC30A3 SLC38A3 SLC38A8 SLC47A2 SLC5A2 SLC6A13 SLC6A4 SLC7A14 SMAD9 SMCO2 SMIM38 SNAI2 SORCS1 SOST SOSTDC1 SOX14 SPACA3 SPHK1 SPMIP5 SPOCK1 SPP1 SPRR1A SPRR1B SPRR2A SPRR2D SPRR2F SPRR3 SPTSSB SRARP SRRM4 SST SSTR1 STEAP1 STUM SULF1 SYNDIG1 SYP SYT4 SYT8 TAC4 TACR3 TAF1L TBX10 TCN1 TENM1 TFF2 TGM5 TH THBS2 TINAG TMC2 TMED6 TMEM132D TMEM158 TMEM179 TMEM213 TMEM229A TMEM45A TMEM59L TNFAIP6 TNS4 TPH1 TRH TRIM10 TRIM15 TRIM29 TRIM31 TRIM71 TRPA1 TRPM5 TRPM8 TSPEAR TTR UBD UCN2 UCN3 UGT2B4 UPK1B VAT1L VEGFC VEGFD VNN1 WFDC12 WIF1 WNT10A XIRP1 ZACN ZBTB16 ZDHHC11B ZFP42 ZNF365 ZNF385B
Column: DataSheet_1.xlsx-TCGA_diff-gene
Caption: . The results of DEGs from the TCGA and GEO databases are summarized in **Supplementary Table 1**  Click here for additional data file

Paper: PMC10175797
